Paper: PMC11009454
Gene lists read by software from the paper's tables and supplementary files (Rummagene). Names were converted to human gene symbols, whatever the organism studied; row order is not kept.

Column: CNS-30-e14709-s003.docx-0-NASP
Genes (9): PCNA, POLA1, ZWINT, NASP, RAD51, FEN1, TYMS, GAPDH, ADRM1

Column: CNS-30-e14709-s004.xlsx-Sheet1-Gene_names
Genes (44): FLG2, ALDOA, FLNA, LDHA, HMGB1, RTRAF, SNRPB, TPM4, RPL22L1, MGST1, VDAC3, HNRNPM, HUWE1, RAN, HNRNPA1, ACLY, PPIA, S100A6, SNTB2, HNRNPA3, UTRN, RPS15A, UPP1, RPS9, RPS24, NASP, ANXA2, CAD, RPL35, RPL23, ACTG1, TLN1, DCD, RPL27A, CAPRIN1, ARF4, TUBB2A, RPL28, RPL10A, RPL13, RPL8, RPL13A, RPL14, RPL27

Column: CNS-30-e14709-s005.xlsx-Sheet1-gene_id
Genes (1552): SDC3, ATP11C, MARCHF1, CLPP, PHPT1, KLF16, CASQ1, PTK2B, RHOC, CEP131, ROBO3, FRK, CEACAM19, CYSLTR2, ZNF624, PPP4R2, AP1M2, TMEM250, H1-2, ITGB8, SQSTM1, MPDZ, AP5B1, PGM2L1, MKNK2, ECI1, SGO2, TPR, GOLGB1, KIAA1586, NEU4, TEPSIN, APC, ZNF888, WDR81, SUN3, GDF15, YDJC, FSTL3, ORAI3, ZC3H12D, XRN1, ZYG11B, GORAB, SASS6, KIF11, ZNF497, INKA1, TBC1D2, LZTR1, MED14, H2AC25, RGS2, EIF4EBP1, NAP1L5, CCDC152, CTSD, FNDC11, GIPC1, HOXA4, JAM2, CDA, ZNF92, LGALS8, MORN1, ZNF205, NOX1, FAM184A, MBNL1, C5, RAPGEF6, ZBTB20, PPP1R9B, CEP120, CPAP, ERF, SLC39A10, ATP5MF, MRPL24, EEIG2, SPRR2A, H2BC12, MEPCE, PTOV1, HSP90B1, CASP8AP2, UACA, VCAN, PHLDA3, DYNLT3, ROR1, MEMO1, RASA1, SLC15A3, FOXN2, USP15, GADD45A, GEN1, TSSC4, GDPD3, B3GALT1, SLC33A2, KIF18A, ACP7, TAOK1, ZNF444, STIMATE, TRIM41, ZC2HC1A, TOPBP1, ARL15, DBF4, CFAP410, CCDC106, DLGAP5, COL5A3, CCDC82, UBE2J2, DPP7, PCSK4, CEP295, THOC2, PAX9, ZFP69B, UGGT2, UNC13D, LBP, SLC3A2, ATP11B, PPP1R12A, EPHA4, KLF12, NEDD4, LPIN3, CD6, ENDOG, SIGIRR, TMED5, ENPP1, RFX3, OLIG2, RASSF9, CPT1B, KTN1, TRIM55, EML2, ROGDI, PI3, WASHC4, RPTN, NUDT3, BMF, LMBRD2, ODF2L, CAPN15, PPIG, SERTAD4, TNFSF13, PTPN22, FADD, PEX10, ESCO1, MRPS26, SLC16A3, APOE, STUB1, PDGFRA, HECTD2, TAGLN3, PUSL1, ARHGEF3, CORO7, RGS4, HSPA4L, CEP170, PFDN6, LAD1, CENPB, IL1RAP, RNF2, PITX1, ADCK5, WDR74, BAZ2B, ATP1A3, GLIPR1, TMEM132A, ACBD7, H1-10, NTNG2, MCRIP1, MAP1LC3A, TRMT61A, NECAB3, UQCC5, ADAMTS18, DMKN, ANKRD36C, PSENEN, BAX, TDRD3, SOS2, SLC26A1, LRFN4, DMTF1, GLYCTK, N4BP2L2, GALNT7, CYBA, ZNF184, ADAT3, TSPAN10, RAB5C, CCDC9, RPS6KA6, ZKSCAN8, UBE2M, TRIQK, MBLAC1, DOCK11, EMC6, MPP7, BEX2, SAXO3, CACTIN, MTLN, CEP192, CAPS2, RAP1GAP, TTC3, CUL4B, PKMYT1, KIAA0586, DPYD, ESF1, DHRS3, RORA, SCNN1D, SBSN, VAX2, STRN, IL33R, TMEM238, PYCR3, GNG5, CD2, PPFIA3, CIAO3, PNPLA7, STK17B, CCDC88A, PPP1R1C, DGKQ, NMB, MCTP2, TNNT1, THAP6, NYAP1, ZNF599, FAM170B, PDK4, PLOD2, TXNDC16, ZNF546, FOXD1, CSTB, GNG2, ASAH2, EYA1, HEY2, CPNE3, XIRP1, SLC39A3, VKORC1, LRRC17, CCN6, GRIA3, ASPHD1, ZNF513, KAZALD1, PARP10, MOB2, NPAT, TET2, MIER3, TMEM86A, PREPL, NT5C, EEF1D, ACBD4, DPP6, C19orf25, ID1, ELAVL2, SDHAF1, IL32, PTAR1, GALNT9, PDS5B, MLXIPL, RBPJ, TCF12, CCDC66, SMCHD1, METTL27, RMDN2, CPLANE2, ANKRD9, SSNA1, HOXC8, FGFBP3, UBA6, MOSPD2, FAM43B, SNX13, ADGRE2, ATG101, NBEAL1, PCSK2, POLR2E, NLRP11, DDA1, CROCC, IDE, MVB12A, LIF, PIBF1, TAF2, EPOP, PRR12, OSCAR, ANLN, VPS13A, EDRF1, SLC1A3, PLPP7, OPA1, RAD51AP1, SLC13A2, TMEM151B, DEDD2, CRYBG3, MCRIP2, CACNA2D1, DUSP1, TBC1D8B, ZNF644, ASPM, CENPF, MBL2, U2AF1, ANKRD45, TMEM244, CBX4, RIMOC1, HSD17B8, NOS1, FGF14, EDIL3, CCN1, SPATA31H1, PLXDC1, MED17, HEXIM2, CXCL14, TMEM200B, MICOS13, C6orf47, LUM, ROCK1, TRIM7, PAK4, UTRN, MESP1, SMC2, LHB, IL11, SH2D3A, MTUS1, CDK5R2, LRFN5, JMJD8, DEPDC7, SLC27A5, FAP, CGB7, CXCR6, DMPK, RTP4, TCAF2, ARHGAP5, PHTF2, FAM13C, AK1, METRNL, SPRR2E, GPR137, IRS2, ADRB2, TAF10, VPS54, TMEM132D, TRPV3, ANKRD24, ZNHIT2, RASSF8, ARTN, RPS21, ZBTB41, C19orf53, RHOF, TMEM141, XKR6, AKAP6, HAS2, GPR87, UQCC3, VSTM2L, SUCO, TAF9B, PTPN4, KRTAP2-3, RASA2, EDNRA, CES1, NUDT8, ARHGAP28, FKBP2, CEND1, GSTO2, STC2, CEP85L, DENND2C, MPHOSPH9, ATP5ME, LRRC71, FBXL19, GDF5, APC2, COPS2, CSF3, C3, MAPK10, PACSIN3, SPEG, KAT2B, FAM107A, VPS51, SF3B5, CYP1A1, TYMP, NME2, JMJD4, JUNB, ARL2BP, TERT, CHODL, RAB24, ZNF658, S100A6, NASP, BORCS6, SLC7A5, FLACC1, EFCAB7, REV3L, JAK2, NLGN1, MYSM1, MAP2K6, MPV17L2, GPR137C, GPS2, H2BC4, TBCK, SOCS5, ETAA1, ZNF449, EHBP1, LBX2, BEND6, PTPRH, EPS8L1, PPDPF, ZNF845, NR4A1, LAPTM5, TMEM160, FABP3, SEMA3A, PGAP1, OGFR, POLD4, TUBB4A, NHP2, TGFBR3L, ASNS, MET, EXOC3L1, SMAD7, TLX2, VGF, EIF3G, CCDC184, USP53, EIF3C, TEDC1, ZDHHC20, DBNDD2, C18orf54, HACL2, AOC2, GRIN3B, SLC2A8, GREM2, TRAF5, LSM6, FAM135A, FLYWCH2, ARHGAP27, ZNF292, FADS3, SAA1, ZNF219, SYP, SORBS1, PIN1, CENPC, BRD10, SREK1, MOB4, MEI1, CEP350, NICOL1, PROB1, TPRN, SLCO2B1, CLIC3, ERGIC2, TNFSF10, TMEM200C, FRS2, LOC122513141, SORCS1, RHOT1, PLA2G4A, TTN, AMDHD2, IFI6, ZNF233, CCT6B, TBC1D3I, KLHL4, RBBP8, ZMYM4, PIK3CA, RPAP2, ADPRHL1, PSD3, TLR6, SOX5, SENP3, SAMD9L, TAGLN, ZNF75A, UCN, KCNA2, N4BP2, SLC25A10, U2AF1L4, SLC38A4, ATP6V0C, CCP110, RNF133, TOP2A, EVA1B, UNC13C, PSMB10, SLC16A11, EXO5, CPNE8, NUCB2, MMP1, NDUFC2, TRPS1, GAMT, CIP2A, ADAM10, GALNT1, CFAP119, NUDT1, CLDN7, SCAF1, IFITM10, TMPRSS9, ATAD3B, PHLDB3, NANOS3, FAM50B, ELAPOR2, SSPN, CDC37, CCDC15, SERF2, H2AJ, HYCC2, PRR29, ANKRD55, CCDC124, CENPQ, ZDHHC12, TSGA10IP, CCDC181, BRCA2, FKBP8, CACNB4, LDB2, C19orf81, GALNT5, HAS1, CPED1, SELENOH, ST6GALNAC4, SMC5, KIF15, VEPH1, RTL9, KLHL26, MMP12, CAMK1G, PRELID1, H2AX, MELTF, SIX5, CHRDL1, MEA1, PEX16, KRT75, ITGA1, TMEM205, KIAA0825, ZNF182, DDRGK1, ATP6V1B1, NAPRT, ATP8B4, SCX, ETV1, SERTAD1, B9D2, EPS8L2, TMEM26, S100A9, ARL6, CCDC7, TMEM102, LRRC8C, NDUFA11, GLIS1, KCP, SLC11A1, CDC34, LPCAT2, TST, CIMAP1B, FBXL6, ARHGAP6, FGD3, AMN, GLRB, C1QTNF12, STK11, SLC67A1, SYT7, RABAC1, LSM7, MEX3D, EEA1, CFI, CBS, S100A3, RPL8, CERCAM, DGKH, BRME1, SPATA31C2, PABPN1, DUSP8, HES7, TNFRSF14, IGFBP6, CCDC138, PAXX, MYO1H, BIRC6, METRN, NBN, BGN, SWSAP1, A4GALT, ARHGAP29, GPR174, NUAK2, CCL2, MAP2, NR2F6, IQCJ-SCHIP1, FIZ1, LENG1, MAP1LC3B2, RHD, POLK, DOHH, RPS28, ABHD17A, LOC102724594, MEGF8, DIAPH3, PTGIR, NEK7, LCLAT1, CYSLTR1, UBALD1, MNS1, TIMM29, ILK, HOXD9, MBNL2, SLC52A2, RASSF7, CFAP20DC, CFAP157, SAMD11, RNF126, USPL1, TLR3, ADORA2A, MEST, ALMS1, ANKRD28, TRABD, PCYOX1, POGLUT3, SORBS3, PCBP1, ZNF148, MAN1A2, ANTKMT, MRPS34, TAX1BP3, NDUFA1, EIF2S3B, PKP3, HSPB3, MAZ, HRNR, BRWD3, NME3, C11orf68, UBXN1, CSKMT, FAM43A, CEP290, TNXB, JUND, ESRRA, SYNPO2, BLM, TNFRSF11B, SLC25A36, CCDC18, SMC6, PCLO, TSC22D4, CHCHD6, JAKMIP2, ZNF518A, GATD3, TET1, PRX, TIMM13, DNAJC2, POLR2F, BLTP1, HTR2A, MYH15, RPS6KA4, SP4, TNFAIP8, MT1X, CCDC85B, SLC4A7, LGR6, PPP2R3A, SHANK3, MGAT2, SLC4A4, BLID, ALKBH7, PPP1R15A, NECAB2, LPAR4, HIF1A, NAT16, TSPO, RAB3IL1, DMBX1, ATAD2, CLDND2, KNTC1, SLC43A2, AHCTF1, F2RL2, DIS3, CDR2L, SLC16A7, SRSF9, CORO2A, MALT1, TNFRSF11A, ARID4A, SYT1, DMXL2, NDUFB7, AGRN, USF3, USP45, NTNG1, YIF1B, ALDH4A1, PPIP5K2, GRID1, FAT2, IL6ST, BORA, SH2D5, PCDHAC2, B3GALT6, HMGCS1, SRC, AR, SLC6A7, PPAN, CWF19L2, ANGPTL8, SCARF2, BEX1, ARID3A, ZNF358, FAM133A, SLC14A1, RPL41, DNAI3, NGF, ZNF628, GIPR, CHD9, EDNRB, PADI4, CCDC14, ITGAV, MMP11, XRCC4, CITED2, TIGD5, SAMD9, CAMK2N2, TRAPPC14, BCHE, EDEM3, EDF1, BCL9L, HSPB1, DIPK1B, TNFSF14, IER5L, SELENOP, ZGPAT, PARP4, PANX2, ZP3, SSBP4, RPS6KA3, GRHL1, MBTD1, FCHO2, AKAP5, NUBP2, COL4A4, SCT, ADCK2, RPS6KA2, PRLR, RANBP3L, JOSD2, ILDR2, MIS18BP1, FCHO1, SCAMP5, CEP170B, CLEC2D, TPGS1, PRDX5, TWF1, C2orf72, NKTR, CKAP2, THBS1, SH3BGRL, CTU1, CXCL2, NF1, GCSAML, DCDC2C, TTLL12, ZDHHC17, BLZF1, TUG1, TLE5, ZBTB12, PPP1R35, ISG15, LRTM3, UBR1, CNTLN, MAP1S, PDE8B, SLC5A3, CLGN, DDTL, CRABP2, CENPK, C8orf82, CBARP, ADAM22, KPNA5, SLC26A4, RTKN2, GNAZ, BOLA2B, CALCRL, NUDT22, MRPL12, TOMM40, ETFB, DCC, TXNDC12, GABPA, H2AC20, MRPL34, BBX, PAGR1, SEC24B, DENND1B, ZNF700, ZGRF1, FNIP1, TRIP6, SHTN1, FOXP2, VAV3, ARSF, LDHD, TFPI, UBL5, HPS6, S100A2, LYVE1, RPS11, HCFC2, COL14A1, PELI2, CLK1, TBKBP1, TOM1, MYO3B, S100A8, MSC, ARID2, CLOCK, ABCA13, GPATCH3, REL, WHRN, IRF2BP1, DAPL1, NFAT5, HMGCR, GPANK1, LENG9, ANGPT1, PIERCE1, RBMS3, SIGLEC9, LCORL, MIEF2, BLTP3B, DNAJB14, CCDC102B, PRAF2, GAS2L3, ECT2, PLK4, NEB, RNPC3, CENPE, CXADR, PSD2, SMARCE1, BMPR2, CMKLR1, PODXL2, RIF1, LRRCC1, UFL1, PLCE1, TESK1, NKAIN3, PTGES2, CCL3, MYO1F, PRRX1, AKAP9, RPL26, KCTD17, APLN, ARID4B, LAGE3, TLNRD1, MYLK3, RHEBL1, HDDC3, MRPS24, DMBT1, HMGN5, ROMO1, SEMA3C, SH2D3C, MAP2K7, GRIK5, TSR3, NIPBL, SOX12, HDAC10, RPP25L, STBD1, MFGE8, U2SURP, SRXN1, PRKCZ, BCL7C, BTNL8, ARHGAP18, CXCL5, WRN, NEK1, BDP1, EOGT, SAC3D1, ATRX, AIDA, ALDH16A1, PLCB4, CCDC171, GFER, ID3, COX6A1, SLC34A3, RALGAPA1, ZNF503, COL4A3, CEBPB, RENBP, LIME1, SLX9, MKLN1, CXCL12, HOXC5, ENHO, MZT2A, HMCN1, NOG, NFXL1, TM4SF19, SLC71A1, RELL2, FNDC3A, LRRN3, GPR62, CHTF18, DGKI, TRIP11, RPL36, RBAK, LIFR, ANKRD12, LCE3D, ITGA2, HSPB7, ZNF787, TMEM121, CSTA, ZNF703, CERS6, SEMA6C, SERTM2, EIF6, GOLGA4, KIF20B, COXFA4L2, PHKB, ZNF799, FAM13B, ERBB2, CSE1L, MASP2, NAA38, DDAH2, DISP1, IGF2BP3, CLK4, NACC1, ANO5, G0S2, NUDT18, VSIR, DYNC2H1, ZEB1, PTER, USP34, CYP51A1, ZNF107, PTGES, C21orf91, CCDC178, THUMPD2, RSF1, CD302, GCOM1, FERMT3, SCN5A, KCNA7, FLG, SLC9A3, PET100, ALDH7A1, COBLL1, ZNF581, TMEM106B, CEP152, ZHX1, CHIC1, ATM, CELF5, KIF14, OSGIN1, RTN4RL2, MAP9, BRIX1, ZNF428, GAB1, ARFRP1, SPATA31A7, FCGRT, BCLAF1, ENGASE, CCDC61, TMEM161A, SPSB2, SDF2L1, SLC16A13, CYSRT1, PPP4C, ABHD16A, TYSND1, GALNT6, CCDC198, PUS7L, PPM1J, ZNF84, SSX2IP, NDUFB2, HPGD, NKD1, GRB14, CIAO2B, MYO15B, SLC25A6, TBX6, ARVCF, SUZ12, RILPL1, CCDC91, MARCHF7, ATP8A1, DDIT4, SERPINA9, P2RX3, RPL23A, TMEM259, GLS, SCG2, CCDC107, ARHGAP40, CWC22, SMC3, TMEM115, USP16, CD70, AZGP1, TOR4A, ADGRA2, SNX8, CCDC150, CLDN4, ING3, LOC102724023, HSPA1A, CCL26, PAM16, NAT14, SPRR2D, SHROOM2, PLEKHH3, MAN2A1, ADAMTS15, CAPS, POLR2L, PWWP2B, PHEX, ARID5A, GNAO1, SLC28A3, RPAP3, RRAD, IGFN1, TMEM256, PGP, ADAMTSL5, WDR83, ENO3, CCDC88B, H2BC8, L1CAM, MISFA, PDLIM2, ANXA8, MANEA, KRT81, TMEM191C, OAF, TFPT, NMRAL1, IL1RN, THTPA, MRPL52, PAK3, ZNF451, AURKAIP1, HOXD11, ZNF215, RHCE, ENTREP2, THOC1, MAP3K10, SGO1, PRP4K, SPICE1, RICTOR, DRAP1, TIMM17B, DOCK8, PCDH15, HAGHL, ZNF688, NEXN, TRAPPC6A, CTTNBP2, ENPP5, P4HA1, FBRS, PDXP, LRRIQ1, TMPRSS15, NIN, RBM43, TNFSF9, MAFK, ZNF784, COX6B1, TBC1D31, ATG2B, MMP3, CPLANE1, HAUS6, CEP57L1, NATD1, HSPBP1, GET4, SNRNP70, NDUFA3, SYT14, NUPR1, MYO9A, KRT33B, RPGR, ZNF280D, FAM111B, ELOF1, ATF2, ZNRF1, ZNRD2, DMWD, ACVRL1, RRAS, TRPM8, MMP7, UFSP1, PRR22, SORCS3, BAMBI, PRKAA1, NUF2, CTDSPL2, COMTD1, ADAM28, MRPS12, HES2, GLCE, IGIP, USP37, CHST7, ZFC3H1, SDAD1, INSYN1, CNTRL, H2BC5, NRXN3, IFI16, CSNK1E, RIGI, ARL2, TRNP1, DZIP3, STARD4, VASN, ARSA, TIA1, TARBP2, BNC2, BBC3, FRYL, CFAP97, MYL9, IL2RB, ZNF316, LNPK, C12orf57, NAV3, PPP1R26, APBA3, ICE2, SPDL1, NOXA1, STKLD1, QSER1, CISD3, PARPBP, SLC6A9, EMILIN1, ACOT2, SYCE1L, NR5A2, SLC8A1, SNRNP35, CXCL3, C20orf204, ARHGAP4, RAB9B, IFT80, RGPD6, CNN1, PRKAA2, CEP83, ZNF579, PDF, VPS13C, ACAP1, ALPL, RAB5IF, SYTL5, SFN, RELB, HRK, RPS6KL1, IFT70B, PLEKHN1, TRIM54, CCNT2, ZNF510, TEX22, DENND4A, TLR1, TNFSF15, BBS12, SIRT6, HLTF, CHCHD10, PTPN13, ERVH48-1, FER, MED13, CHIT1, FOLR3, CDH6, GPBP1, REX1BD, BRIP1, SPTBN4, ZNF675, GDAP1L1, DNAJC10, FAM171A2, KLHL28, ERAP2, TMTC3, TPRA1, KIF23, NOL8, CSRNP3, MRPL28, RPL18A, CCDC186, CARMIL2, EVI2B, SMC4, MAP2K2, RALGDS, CCDC188, CENPU, PINK1, VASP, ROCK2, RFXANK, IFI27L2, CCL3L3, SOX15, PRDM12, IKZF2, ZNF469, ENPP4, NEK10, PIGK, TMF1, GCSH, ANKRD44, LTN1, CEBPD, SERPINB2, DST, DISP2, AKAP11, KBTBD11, PRUNE2, CSGALNACT1, ZC3H12A, TEKTIP1, RCN3, SPINK1, HGF, NGFR, IL36RN, ZFPM1, ZSWIM9, ARHGAP42, FTH1, RGS5, SERPINA10, C16orf86, PCM1, NAB2, DEPDC1, CHLSN, COX8A, SHB, AURKC, PPP1R12C, GCC2, IRF5, ANXA8L1, DOCK4, IQGAP1, TUBB2A, CFAP184, SMARCA1, DVL1, BMP2, ZNF865, KMT5C, LSR, BST2, ARMH4, GALNT13, AARS2, PCDHB14, ICAM2, RESF1, PLAG1, GJA1, KCNN3, ANKRD26, F12, PPP1R14B, LCE2C, JMJD1C, NAPEPLD, SCAND1, OST4, ACY1, SAGE1, STXBP5L, DTX4, MAP7D1, CD58, BMPR1B, PTPRU, PCK2, TBC1D10A, CEP97, TMSB10, MGAM2, POGLUT1, HMMR, SURF2, KNL1, IL36B, LCE1F, DPP4, NDUFS7, AMH, SLC37A2, TRAPPC5, ZNF385D, KLF2, MZT2B, DACT3, SOCS4, PEX6, CFAP44, ARFGAP1, GPHRA, APRT

Column: CNS-30-e14709-s005.xlsx-Sheet1-gene_name
Genes (1553): UNC13C, GNAZ, RNF126, CALCRL, TRPS1, MAPK10, CCL26, ZNF280D, RPS6KL1, ROBO3, TOMM40, XRCC4, ASPM, ENO3, NEB, DLGAP5, OAF, ANKRD12, TRAPPC5, GLYCTK, FRK, CLGN, MRPS24, ZBTB41, DNAI3, GRIA3, RSF1, RASA1, RIGI, GLRB, SAA1, ALKBH7, ZNF688, ZNF579, NUF2, SERF2, SLC25A6, CEP97, ZNF385D, IGFN1, HSPB7, CHRDL1, CFAP410, APRT, LZTR1, ENPP1, FAM135A, TMEM115, CCN1, LRFN5, PCSK4, IRF5, HAGHL, TMEM141, THOC2, BDP1, DMWD, TMEM250, STK11, FLYWCH2, ADCK2, ARHGAP27, FGFBP3, TOPBP1, RPTN, MET, GALNT1, RBMS3, CHTF18, SMARCA1, EMILIN1, ROCK1, STBD1, SRXN1, SSPN, CAPN15, TUBB4A, CLPP, ATAD3B, TNFRSF11A, ARHGAP4, SEMA3C, CXCR6, DYNLT3, HIF1A, LNPK, CCDC184, SMC5, ID3, ITGB8, ATP6V1B1, CCDC152, DISP2, PRR12, GRIN3B, SF3B5, CLOCK, MTLN, CTU1, XRN1, LENG9, SH2D5, RMDN2, PREPL, AMN, PIN1, TARBP2, ARL2BP, SLC8A1, EHBP1, BEX2, ALDH16A1, AKAP6, WDR83, ZC3H12A, GALNT6, L1CAM, IGFBP6, HAS1, FTH1, MPDZ, RPAP2, ANGPTL8, FGF14, SEMA3A, N4BP2L2, NBEAL1, PCM1, HGF, LCLAT1, CEP170B, ZNF92, NATD1, PSMB10, PPAN, CPNE3, ICAM2, HOXC8, PRAF2, ILK, GCC2, ENPP4, U2AF1, HSPA1A, RILPL1, KNTC1, HOXA4, PARP10, ATG2B, TLR3, PDXP, IGIP, RNF133, NEXN, SAGE1, MICOS13, BBC3, UQCC5, POLR2E, FERMT3, GDF5, LYVE1, CDC34, CCNT2, SERPINB2, ATP5ME, LAPTM5, PTPN13, GCOM1, RGS2, MEA1, PDE8B, TMTC3, SAMD9, GCSAML, ATF2, BAMBI, TAOK1, THTPA, MCRIP1, FCHO2, VPS13A, MMP3, RHOF, TCF12, SGO2, LRRCC1, SLC9A3, HRK, SLC34A3, ANGPT1, TLE5, CPNE8, SNX8, NT5C, MTUS1, PAK4, BLTP1, CITED2, SLC14A1, MAP2K6, EXO5, SENP3, DNAJC10, SLC38A4, NKAIN3, IL2RB, CSF3, NGFR, TYMP, PNPLA7, ENPP5, LAGE3, SMARCE1, CNN1, MYO1F, IRF2BP1, ARTN, BORCS6, ETV1, PINK1, SCNN1D, GAB1, GPR75-ASB3, AP5B1, FLG, ZGPAT, TBC1D10A, PRRX1, JAKMIP2, MORN1, IL36RN, TYSND1, GDPD3, CNTLN, ARVCF, ADAMTS18, ASNS, ZNF845, GALNT9, EPHA4, PYCR3, RHOC, ZGRF1, MAN1A2, ANTKMT, IFI16, NIN, ESRRA, CCDC14, TLNRD1, LPIN3, MBL2, CEBPB, ING3, APC2, SLC37A2, PTPN4, ARHGAP29, HECTD2, RBBP8, PDLIM2, IDE, F12, PPP4R2, USP34, SCT, SHANK3, ESF1, CTDSPL2, RPL23A, BCHE, EIF3G, CCDC198, ZNF703, KMT5C, RHCE, HES7, ADORA2A, TLR6, CCDC18, CEP57L1, H1-2, CCDC66, FAT2, CCDC82, CENPU, MOSPD2, NEDD4, SMC6, ZNF184, CIAO2B, BRD10, HACL2, ZC3H12D, EIF3C, NAT16, TMSB10, RTN4RL2, LSM6, SMC2, PAM16, HSD17B8, LPAR4, RPS6KA3, CFAP157, TRAPPC14, NYAP1, SOX12, TRPV3, AP1M2, CENPC, ZNF205, NAV3, PUS7L, ZMYM4, ZNF658, CPLANE2, CARMIL2, MSC, STRN, SH2D3C, FIZ1, RHOT1, STKLD1, HEXIM2, EPOP, USP37, TSPO, BORA, EMC6, TLX2, SLC7A5, DTX4, CD58, APBA3, ORAI3, PPP1R12C, PTPN22, TEKTIP1, ADRB2, CLDN7, DPP6, SYT1, KRT81, CENPQ, HDDC3, CASP8AP2, LGR6, F2RL2, ATP8B4, FAM133A, RFX3, DVL1, SH3BGRL, ATP5MF, TMEM121, RBAK, TST, MPHOSPH9, ZFC3H1, EIF6, B9D2, LCE3D, BAX, LAD1, ARL2, HMGCS1, TMEM132D, MAP1S, CES1, PUSL1, MAN2A1, SQSTM1, PLAG1, HPS6, ANKRD28, DGKQ, UFSP1, CBARP, IL33R, GLCE, ETAA1, CSGALNACT1, PROB1, MBNL2, TMF1, PRDM12, VASN, STARD4, DNAJC2, SPEG, NIPBL, CLEC2D, C1QTNF12, SERPINA10, EXOC3L1, DOCK8, TXNDC12, TBC1D31, CERCAM, SSX2IP, RTL9, CFAP184, CCDC88B, BST2, PPP1R26, CBX4, TMEM151B, EVI2B, TRIQK, NUDT8, GAMT, ZNF215, CTTNBP2, THAP6, SYP, PRKAA1, MBTD1, RAB5IF, LCE1F, GPR137C, IL1RN, ERAP2, KCTD17, SNRNP70, NUBP2, ZNF469, GLS, LMBRD2, PSENEN, USP53, SCX, PDGFRA, HDAC10, ESCO1, CFAP119, POLR2F, UBE2J2, TESK1, DMPK, SLC2A8, KRT33B, RHD, VAX2, ECI1, AKAP11, EIF2S3B, SLC6A9, CIP2A, EDEM3, ZNF581, BLTP3B, TMEM244, RAB5C, APC, GPATCH3, PCLO, ELAVL2, GALNT5, BLID, SPDL1, TRAPPC6A, IFITM10, NOX1, GRID1, AIDA, MANEA, CEBPD, SMC4, TNFAIP8, SERPINA9, CEP350, SUN3, ZNF888, DUSP1, OGFR, RORA, VPS51, MRPS12, C19orf25, TSR3, FLACC1, PCYOX1, SYT14, CCDC107, CRYBG3, LDHD, ZYG11B, CNTRL, SPATA31H1, PHPT1, PHEX, IKZF2, VCAN, TUG1, SPATA31C2, GPR87, MAP9, DEPDC7, ADPRHL1, RBPJ, TMEM132A, KIF14, SDC3, MT-ATP8, ZNF510, ADGRA2, GPS2, NR4A1, KLHL28, GPR62, COMTD1, TMEM200C, EVA1B, NOG, TERT, TEDC1, B3GALT6, SPTBN4, SLX9, PSD3, RELL2, UBA6, U2AF1L4, UNC13D, LRRC71, MISFA, PARPBP, SLC26A4, ARHGAP5, G0S2, REL, MGAM2, SURF2, RPS6KA4, ARFRP1, HAS2, TMEM256, VSTM2L, ADCK5, MMP1, MALT1, COL4A4, UQCC3, TET2, NFXL1, SASS6, H2BC5, KCNA7, RPL36, PTOV1, PTGIR, HMGN5, C3, OSCAR, NMRAL1, DMTF1, CYSLTR1, KBTBD11, CENPK, ZNF503, PPP1R14B, FNIP1, INSYN1, ARHGAP40, MESP1, SRSF9, ATP11B, CAPS, DENND1B, ADGRE2, H2BC12, RNPC3, TRIP11, MEI1, FAM107A, AARS2, PLPP7, SLC11A1, RBM43, GSTO2, NUDT3, RASSF8, MOB2, TRNP1, TAGLN, ZNF182, NDUFB7, NTNG2, VGF, PDK4, CFAP20DC, PIERCE1, IQGAP1, BOLA2B, EML2, DGKI, IL6ST, TDRD3, PPM1J, BIRC6, LRRIQ1, SIGIRR, CYSLTR2, SLC71A1, NDUFC2, PRX, PPP1R9B, LRRC8C, GPBP1, BRME1, ELOF1, NFAT5, FRYL, RPS6KA6, MLXIPL, DGKH, CCDC61, GATD3, KCNN3, PHTF2, BCL9L, IGF2BP3, SLC39A10, GOLGA4, ZFP69B, ENGASE, CCN6, SHROOM2, TBC1D8B, CCP110, GRHL1, H1-10, ACBD4, PRDX5, CUL4B, CCT6B, SORCS3, TMEM86A, BGN, RELB, DZIP3, MBNL1, DRAP1, CSKMT, WHRN, NLGN1, ARL6, NEK10, SLC39A3, ZNF107, KLF2, TMEM161A, PTK2B, POLD4, HOXD9, PRELID1, UBR1, PRUNE2, SPICE1, NOL8, PET100, SLC3A2, HLTF, TTLL12, ZP3, ADAM22, NUPR1, PEX10, PRR29, ARID5A, MYL9, DIS3, ETFB, ZNF117, NEK7, QSER1, PPP1R1C, DPP4, RPS28, MYO3B, WASHC4, TSC22D4, MED13, P4HA1, MIER3, NUDT1, RICTOR, ATP11C, AZGP1, XKR6, SERTAD1, ID1, JMJD4, PALM2AKAP2, DMKN, ATAD2, TM4SF19, MRPL28, OSGIN1, LDB2, UBXN1, LPCAT2, ZNF799, PANO1, CMKLR1, FOXN2, SLC25A36, COBLL1, SLC16A3, DST, VASP, ATRX, GDF15, IL36B, CPED1, PGAP1, TAX1BP3, FABP3, PGP, KIAA1586, CLK4, ZSWIM9, TRMT61A, RTKN2, H2AX, PANX2, ACY1, SNX13, RAD51AP1, C19orf81, ZNF292, FNDC11, TNFSF14, HMMR, MYSM1, HSPA4L, NASP, DDIT4, DDA1, CYSRT1, PLOD2, CXCL3, SORBS3, LSR, ARID4B, USP45, MNS1, PLK4, TMEM106B, CD6, KNL1, IL32, DMBX1, DDTL, SLC33A2, RNF2, RABAC1, CENPE, CIAO3, GCSH, SOX15, CPLANE1, SLC16A11, CAMK1G, EOGT, CEP131, SLC27A5, ALMS1, MAP7D1, ZBTB20, LBP, CHST7, H2AJ, KIF11, DNAJB14, RFXANK, STIMATE, ADAM10, IER5L, UBE2M, GADD45A, FOXD1, COX6B1, MIS18BP1, KAZALD1, CFAP44, ANKRD45, SCARF2, CCDC106, DUSP8, CHLSN, XIRP1, FSTL3, AGRN, IFI27L2, CEP83, NEK1, HEY2, SLC1A3, CCDC181, ENTREP2, H2AC25, MAFK, PPP2R3A, NRXN3, KIF20B, RIF1, NME2, CCDC91, REV3L, ITGA2, VAV3, SIX5, NUAK2, POGLUT1, KIAA0825, MYO1H, CAPS2, COL14A1, ZNF518A, ROMO1, PITX1, TMPRSS9, TMEM26, DIPK1B, TMEM238, MZT2A, HPGD, PDS5B, ERF, DOHH, ARHGAP28, MEX3D, SERTAD4, MRPL52, POLR2L, ST6GALNAC4, CLIC3, CCDC138, EDNRB, CTSD, JAK2, H2AC20, ACBD7, LIF, PLEKHN1, SLC15A3, C20orf204, PACSIN3, NAB2, TSSC4, CDC37, RRAD, SOS2, SLC16A7, PI3, ZDHHC17, TET1, PRLR, EFCAB7, MYO15B, DPYD, ZNF784, INKA1, WDR81, IRS2, RRAS, DYNC2H1, NUCB2, MMP11, CSRNP3, ERBB2, FAM13B, SFN, USP15, SPINK1, TPRN, PIBF1, MGAT2, PRP4K, GREM2, DOCK11, SHTN1, MBLAC1, HOXD11, CLK1, RGS4, CCDC9, BEX1, GPR174, KTN1, PCDHB14, LGALS8, FBXL6, RPS6KA2, MYO9A, DPP7, NDUFS7, ANKRD26, BLM, NUDT18, CACTIN, LENG1, ZNF428, EPS8L2, MEMO1, FAP, CPT1B, COXFA4L2, TFPI, MYH15, GALNT13, RESF1, RANBP3L, BMP2, DEDD2, THBS1, ZC2HC1A, MED17, DENND4A, CEP152, FOLR3, GPANK1, PGM2L1, MZT2B, HMGCR, SUZ12, KIF23, ZNF644, PPP1R12A, VEPH1, S100A8, TBX6, DEPDC1, ISG15, CCDC150, ZDHHC20, CPAP, TBC1D3I, DENND2C, NPAT, CKAP2, C18orf54, JMJD8, C21orf91, CDK5R2, SDHAF1, TNFSF9, PLA2G4A, VSIR, ARID3A, TBC1D2, GFER, UBALD1, ZHX1, TMEM200B, ICE2, PRKCZ, GDAP1L1, FGD3, CCL3, ZNF628, BCLAF1, HCFC2, IL1RAP, LIFR, SPSB2, SEMA6C, CHIC1, CIMAP1B, ARL15, PLEKHH3, NANOS3, AOC2, SLC16A13, ZNF787, CEP85L, CRABP2, SLC43A2, TPGS1, EDRF1, OPA1, MAP2, JOSD2, LRRC17, PIGK, CD2, EEF1D, SERTM2, PDF, AR, DMXL2, TRIM7, CCDC88A, SSBP4, DOCK4, ZNF865, FCHO1, FCGRT, APOE, CDA, EDNRA, MAP1LC3B2, PHLDB3, BRIP1, CCL2, MRPS26, PRKAA2, NICOL1, CCDC7, SYNPO2, VPS54, ANXA8L1, AKAP5, RPGR, SYTL5, MCRIP2, SLC67A1, A4GALT, RPL18A, KLF16, ACAP1, ADAMTS15, KLHL4, CFAP97, MASP2, ZNF599, SLC52A2, PODXL2, CYP51A1, COPS2, GRB14, CGB7, PAX9, MKNK2, UGGT2, ZNF75A, ANXA8, EEA1, CCDC178, ADAMTSL5, JMJD1C, GLIS1, ABHD17A, CROCC, SYCE1L, ROR1, FAM43B, B3GALT1, ZNF316, ARHGAP18, SAC3D1, DACT3, PHLDA3, LCORL, CCDC15, SMCHD1, CEP290, GLIPR1, CCDC85B, USP16, SP4, CHD9, PPP1R35, C11orf68, NKD1, GPR137, GIPC1, SGO1, ZDHHC12, SLC25A10, RASSF7, MELTF, ATP6V0C, S100A2, ANKRD55, ZNF546, COX8A, PLCB4, METTL27, SIGLEC9, NECAB2, EPS8L1, ZNF700, BTNL8, N4BP2, EDF1, TPR, MRPL12, CHODL, APLN, CDH6, OST4, ZNF513, BRWD3, USPL1, DBNDD2, KAT2B, BNC2, STXBP5L, AMH, LRFN4, ZNRD2, RAB9B, ALDH4A1, ARMH4, TGFBR3L, TBCK, UFL1, RPAP3, TIGD5, KIAA0586, ROCK2, MKLN1, ITGA1, ARHGEF3, CLDND2, TIMM13, PWWP2B, CACNB4, KLHL26, SCN5A, PFDN6, FRS2, NOS1, ZNF148, TRIP6, TRAF5, ZNHIT2, SREK1, CHCHD6, TLR1, NAPEPLD, BBX, ERVH48-1, KCNA2, NEU4, ARSA, KIF15, PPDPF, MPP7, ODF2L, JUNB, LBX2, POGLUT3, CEND1, SPRR2E, REX1BD, RPL8, SOCS4, NDUFA1, TCAF2, MFGE8, KIF18A, RASSF9, SEC24B, COL5A3, ASPHD1, DCDC2C, BRCA2, TMPRSS15, TAF10, EEIG2, TIMM29, ENHO, CEP295, FADS3, PHKB, PLCE1, NAT14, ARHGAP6, GET4, NUDT22, PTAR1, DHRS3, CWC22, ANKRD44, NAPRT, CHCHD10, NR2F6, SH2D3A, JAM2, LIME1, AURKC, GRIK5, S100A6, MYLK3, SMC3, TMEM191C, ACTL10, METRN, GALNT7, TNXB, TXNDC16, NR5A2, NBN, DMBT1, TTN, PKP3, RCN3, DDAH2, CXCL5, HSPB3, NAA38, TMED5, THUMPD2, NECAB3, RPL41, FER, FKBP8, C8orf82, ALDH7A1, BAZ2B, MEPCE, TUBB2A, NHP2, ZNF219, PEX6, ATP8A1, PPP4C, USF3, EYA1, ZNF84, PTPRU, ATG101, ZKSCAN8, C19orf53, RPS21, VPS13C, UCN, ACP7, SCAMP5, SWSAP1, SCAF1, CACNA2D1, MIEF2, HSP90B1, SDAD1, MMP12, DISP1, SLCO2B1, CD302, ATP1A3, ANKRD9, SLC5A3, DIAPH3, CSTB, ELAPOR2, THOC1, HTR2A, GNAO1, GNG5, FKBP2, RPL26, P2RX3, FAM184A, SPRR2D, PABPN1, PTGES, LOC102724023, CEP170, PAGR1, C5, AK1, ZNF497, TNFSF10, PKMYT1, SCG2, ROGDI, ZNRF1, CAMK2N2, NOXA1, CSNK1E, YIF1B, FBRS, TSGA10IP, METRNL, GEN1, RHEBL1, PAK3, CBS, TFPT, CCDC102B, KRTAP2-3, POLK, NKTR, JUND, CD70, AMDHD2, BCL7C, NDUFB2, MCTP2, UTRN, NME3, TEX22, SIRT6, LSM7, CCDC186, TNFRSF14, NTNG1, LRTM3, FADD, ABHD16A, LUM, EDIL3, CCDC124, HES2, ADAT3, MAP3K10, SNRNP35, PIK3CA, ARID4A, PTER, CSE1L, NLRP11, CSTA, MAP1LC3A, U2SURP, DAPL1, IFT80, MRPL24, PCDHAC2, TOR4A, TWF1, S100A9, SYT7, GJA1, FAM13C, MED14, CLDN4, KRT75, TRIM41, MAZ, ZFPM1, WDR74, PPIP5K2, HSPB1, MVB12A, CDR2L, SPATA31A7, HFE, TNFRSF11B, ASAH2, CCDC188, ANKRD36C, PSD2, FAM111B, RGPD6, TMEM205, CFI, OLIG2, FAM171A2, ITGAV, FOXP2, PADI4, ARFGAP1, RASA2, BMPR1B, COX6A1, SLC6A7, SOX5, GIPR, SORCS1, RAP1GAP, GABPA, MPV17L2, PCDH15, RAB24, TNFSF15, DDRGK1, GNG2, UACA, IL11, KPNA5, SAMD9L, CXCL12, DCC, BEND6, ARID2, FNDC3A, MOB4, ATM, TBKBP1, CORO2A, LRRN3, SOCS5, ARHGAP42, HAUS6, YDJC, TAF2, IFI6, AURKAIP1, TRIM54, MEST, ANKRD24, SELENOH, NGF, TNNT1, ZNF233, SAMD11, GORAB, ARSF, VKORC1, LTN1, C2orf72, ZNF449, RIMOC1, KCP, SLC26A1, TIA1, TRPM8, RALGAPA1, NF1, STK17B, GPHRA, CISD3, CXCL14, RGS5, ZEB1, RAB3IL1, ZNF444, PCK2, FAM170B, RPP25L, CYP1A1, SELENOP, CELF5, ADAM28, NMB, PCBP1, RAPGEF6, TRABD, LCE2C, TPRA1, PPFIA3, TMEM160, ERGIC2, CORO7, SRC, CEP192, SPRR2A, SBSN, ZNF358, GOLGB1, HMCN1, TEPSIN, SSNA1, RALGDS, TTC3, CCL3L1, ZBTB12, GAS2L3, BMPR2, HSPBP1, PEX16, HRNR, SDF2L1, SLC4A7, KLF12, PTPRH, CXADR, SLC28A3, TSPAN10, PPIG, BLZF1, SUCO, UBL5, NDUFA3, SCAND1, TAGLN3, CXCL2, PPP1R15A, CASQ1, TAF9B, MAP2K2, FBXL19, ANLN, COL4A3, CWF19L2, RENBP, CENPB, ZNF451, TMEM102, PLXDC1, SLC13A2, PTGES2, ACOT2, SORBS1, TIMM17B, CYBA, TRIM55, HYCC2, PCSK2, ALPL, NAP1L5, TOP2A, PAXX, SCO2, CERS6, AHCTF1, CCDC171, MRPL34, MEGF8, SLC4A4, IQCJ-SCHIP1, LOC102724594, ANO5, HOXC5, DBF4, RPS11, BMF, MMP7, ZNF624, WRN, TMEM259, RTP4, ABCA13, LHB, MRPS34, MAP2K7, PARP4, TNFSF13, FAM43A, SHB, EIF4EBP1, CHIT1, ILDR2, ENDOG, C12orf57, ZNF675, BRIX1, STUB1, AKAP9, MT1X, S100A3, PELI2, STC2, PRR22, C6orf47, NDUFA11, ACVRL1, ECT2, TOM1, CEP120, BBS12, SMAD7, FAM50B, CENPF, CEACAM19, C16orf86, NACC1
